Paper: PMC11000329
Gene lists read by software from the paper's tables and supplementary files (Rummagene). Names were converted to human gene symbols, whatever the organism studied; row order is not kept.

Column: 13023_2024_Article_3150.nxml-Table_1-Gene
Genes (5): BBS10 BBS7 BBS9 BBS12 BBS2

Column: 13023_2024_3150_MOESM1_ESM.docx-0-ABCA4
Genes (24): BBIP1 ARL2BP ARHGEF18 IFT172 AIPL1 ARL3 ADIPOR1 ACAD11 ALMS1 BDNF AHI1 ABCB6 BBS12 ARL6 ANKS6 ATXN10 BAZ2B BEST1 BBS10 ABCC6 BBS2 AGBL5 BBS1 ADIPOQ

Column: 13023_2024_3150_MOESM1_ESM.docx-0-BZRAP1
Genes (18): CERKL DCDC2 CNGB3 DHX38 CYP4V2 C1QTNF5 CUX1 CNGA3 CEP83 CTNNA1 CFH CHM CA4 DISC1 CEP164 CPLANE1 CEP290 COMT

Column: 13023_2024_3150_MOESM1_ESM.docx-0-DRAM2
Genes (18): GCOM1 GLIS2 FHAD1 FAM161A HK1 HMCN1 INPP5E EFEMP1 IMPDH1 GLI2 ENO2 GNAT1 EYS IMPG1 IMPG2 GUCY2D GDF6 FTO

Column: 13023_2024_3150_MOESM1_ESM.docx-0-INVS
Genes (23): KIZ KIF7 MAK MFSD8 LRRFIP2 MAOA KCNJ13 MECP2 LCA5 KIF5A KIFC3 MYH9 LCA5L LRAT MKKS LEP ITGB1 KIAA1549 IQCB1 LZTFL1 KIF15 EIF2S3 KCNV2

Column: 13023_2024_3150_MOESM1_ESM.docx-0-MYO5B
Genes (21): NUB1 PRPF3 OTX2 NR2E3 PPFIA2 NRL NEUROD1 NMNAT1 NPHP4 NPHP3 PROM1 NPHP1 PRPF6 NXNL1 NEK8 PDC POMGNT1 PHLDB1 NEK1 OFD1 PRDM13

Column: 13023_2024_3150_MOESM1_ESM.docx-0-PRPF8
Genes (18): RP1L1 RP1 SLC41A1 RPGR RDH12 SHH RDH5 SNRNP200 SLC7A14 SAG RPGRIP1L SDCCAG8 RP2 RD3 SAMD11 BBS9 SPATA7 PRPH2

Column: 13023_2024_3150_MOESM1_ESM.docx-0-SPP2
Genes (19): TIMP3 TTC21B ZNF423 ZNF408 TOPORS USH2A TMEM67 TNK2 VPS13B TULP1 VCAN TRIM32 TCTN2 USH1C UBD XPNPEP3 ZNF513 TTC8 USH1G

Column: 13023_2024_3150_MOESM1_ESM.docx-2-Gene
Genes (10): BBS12 BBS5 BBS7 BBS1 SDCCAG8 BBS9 BBS4 CEP290 BBS10 BBS2
